Paper: PMC7305999
Source: Rummagene, which extracts columns of genes from supplementary tables. Genes are given as human symbols even where the study used another organism, and not in the table's order.

Column: v1.xml-Table_3-MOUSE_DATASETS
Genes (48): BIRC5, TYRP1, COL27A1, NCAM2, COL6A1, COL5A2, CD68, TRPV1, FABP7, APOE, COL13A1, COL4A5, MPZ, FN1, TRPC5, CALCB, ITGB1, FBLN5, DHH, F2RL2, COL3A1, NEFM, CDC20, COL15A1, COL4A2, NEFH, SOCS3, COL6A3, GAP43, FBLN2, CDK1, UBE2C, NCAM1, PBK, CATSPERZ, CD80, COL6A2, PRPH, TRPM2, PIEZO2, RUNX2, CALCA, MBP, PRSS35, RBFOX3, DBI, COL4A1, NEFL

Column: v1.xml-Table_6-Human
Genes (10): MRGPRX1, MRGPRG, MRGPRX4, MRGPRX3, MRGPRD, MAS1L, MAS1, MRGPRX2, MRGPRF, MRGPRE
